Source: Rummagene, which extracts columns of genes from supplementary tables. Genes are given as human symbols even where the study used another organism, and not in the table's order.

Genes (19): ARID1A, ATM, BRAF, CCND1, CCND2, CCND3, CD79B, CDKN2A, CDKN2B, CREBBP, DNMT3A, EP300, EZH2, FOXA1, IDH1, IDH2, KMT2D, KRAS, MAP2K1
Column: mmc1.docx-10-ALK

Genes (19): ASXL1, BCL2, BCL6, BIRC3, CARD11, CD58, CD79A, CIITA, CTSS, CXCR4, GNA13, NOTCH1, NOTCH2, NRAS, RHOA, SF3B1, TET2, TP53, XPO1
Column: mmc1.docx-10-MYC

Genes (19): AKAP9, AKT1, AKT2, APC, ARAF, ATR, ATRX, BAP1, IRF4, JAK3, KLF2, MYD88, PIM1, STAT3, STAT5B, STAT6, TCF3, TNFRSF14, TRAF2
Column: mmc1.docx-10-ID3

Genes (19): BRCA1, BRCA2, BRD4, BRIP1, CCNE1, CCNE2, CD274, CDH1, CDK12, CDK4, CDK6, CDK8, CHEK1, CHEK2, CTNNB1, DPYD, EGFR, ERBB2, ERBB3
Column: mmc1.docx-10-BARD1

Genes (19): ERCC2, ESR1, FANCA, FANCB, FANCC, FANCD2, FANCE, FANCF, FANCG, FANCI, FANCL, FANCM, FBXW7, FGFR1, FGFR2, FGFR3, FGFR4, FLT1, FLT4
Column: mmc1.docx-10-ERBB4

Genes (19): IGF1R, JAK2, KDM6A, KDR, KEAP1, KIT, MAP2K2, MAP2K4, MAP3K1, MDM2, MET, MLH1, MLH3, MRE11, MSH2, MSH3, MSH6, MUTYH, MYCN
Column: mmc1.docx-10-HRAS

Genes (19): NF1, NOTCH3, NOTCH4, NTRK1, NTRK2, NTRK3, PALB2, PBRM1, PDGFB, PDGFRA, PDGFRB, PIK3CA, PIK3R1, PMS2, POLD1, POLE, PTCH1, PTEN, RAD50
Column: mmc1.docx-10-NBN

Genes (17): RAD51B, RAD51C, RAD51D, RAD54L, RB1, RBM10, RET, ROS1, SLX4, SMARCA4, SMARCB1, SMO, STK11, TERT, TSC1, TSC2, XRCC2
Column: mmc1.docx-10-RAD51

Genes (32): ABHD5, ABL1, ACVR1, ACVR2A, ADGRG6, AGTR2, AJUBA, AKT3, AMER1, APAF1, AR, ARID2, AURKA, AXIN1, AXIN2, B2M, BCOR, BCORL1, BIRC2, BLM, BMI1, BMPR1A, BMPR2, BRD7, BRD9, BTG1, BTK, BUB1B, CALR, CASP8, CBL, CD28
Column: mmc1.docx-11-A2ML1

Genes (33): CDKN1A, CDKN1B, CDKN1C, CDKN2C, CHD1, CHD2, CHD3, CHD4, CHD6, CHD8, CIC, COQ6, CSF1R, CSF3R, CSNK1A1, CTCF, CTNNA1, CUX1, CYLD, DAXX, DDB1, DDB2, DDR2, DDX3X, DICER1, DUSP2, EDC4, EGLN1, EGLN2, EGR2, ELAC2, ELF3, EP400
Column: mmc1.docx-11-CDC73

Genes (32): EPHA2, EPHA3, EPHA5, EPHA7, EPHB2, ERCC3, ERCC4, ERCC5, ERCC6, ERCC8, ETV6, EXO1, EXT1, EXT2, FADD, FAN1, FAS, FAT2, FH, FLCN, FLT3, FSHR, FUBP1, GATA1, GATA2, GATA3, GFI1, GLI1, GLI2, GNA11, GNAQ, PRXL2A
Column: mmc1.docx-11-EPCAM

Genes (33): GOT2, GPC3, GRB2, GRIN2A, H3-3A, H3-3B, H3C14, H3C2, H3C3, HOXB13, IKZF1, IL4R, INPP4B, JUNB, KIF1B, KLLN, KMT2A, KMT2B, KMT2C, LDLRAP1, LZTR1, MAD2L2, MAPK1, MAX, MBD4, MCPH1, MDH2, MDM4, MED1, MED12, MED16, MEF2B, MEN1
Column: mmc1.docx-11-GNAS

Genes (32): MITF, MN1, MPL, MTAP, MTOR, MYB, MYCL, MYO3A, MYOD1, NAV3, NCOR1, NCOR2, NF2, NFKB2, NFKBIA, NFKBIE, NPM1, NR2F2, NRG1, NSD1, NTHL1, NUP93, PAX5, PGR, PHF6, PHOX2B, PIK3CB, PIK3CG, PIK3R2, PLCG1, PLCG2, POLE2
Column: mmc1.docx-11-MGA

Genes (33): POLR2D, POT1, PPM1D, PPP1CB, PPP2R1A, PRDM1, PREX2, PRIM2, PRKAR1A, PRKD2, PRKN, PTPN1, PTPN11, PTPRD, RAB40A, RAC1, RAD21, RAF1, RASA1, RASA2, RBBP8, RECQL, RECQL4, RECQL5, RHEB, RICTOR, RIMS1, RIT1, RNASEL, RNF169, RNF43, ROBO1, ROBO2
Column: mmc1.docx-11-POLH

Genes (33): RPS15, RPTOR, RRAS, SARAF, SBDS, SDHA, SDHAF2, SDHB, SDHC, SDHD, SETD2, SGK1, SH2B3, SHOC2, SLC1A2, SLC2A9, SMAD4, SMARCA2, SMARCC1, SMARCC2, SMARCD1, SMARCD2, SMARCD3, SMARCE1, SMUG1, SNAI2, SNCAIP, SOCS1, SOS1, SOS2, SOX10, SPOP, SPRED1
Column: mmc1.docx-11-RPL22

Genes (30): DLX4, STAG2, STMN2, SUFU, SYF2, TCF12, TDG, TDP2, TET1, TET3, TGFBR2, THBS1, TMEM127, TP63, TP73, TPMT, TRRAP, TSHR, U2AF1, UBE2K, VHL, WRN, WT1, XPA, XPC, ZDHHC19, ZFHX3, ZNF292, ZNF750, ZRSR2
Column: mmc1.docx-11-SRSF2

Genes (6): ARID1A, ASXL1, ATM, BCL2, BCL6, BIRC3
Column: mmc1.docx-12-ALK

Genes (6): CARD11, CCND1, CCND2, CCND3, CD58, CD79A
Column: mmc1.docx-12-BRAF

Genes (5): CDKN2A, CDKN2B, CIITA, CREBBP, CTSS
Column: mmc1.docx-12-CD79B

Genes (5): DNMT3A, EP300, EZH2, GNA13, ID3
Column: mmc1.docx-12-CXCR4

Genes (5): IDH2, IRF4, JAK3, KLF2, KMT2D
Column: mmc1.docx-12-IDH1

Genes (5): MYC, MYD88, NOTCH1, NOTCH2, NRAS
Column: mmc1.docx-12-KRAS

Genes (5): RHOA, SF3B1, STAT3, STAT5B, STAT6
Column: mmc1.docx-12-PIM1

Genes (5): TET2, TNFRSF14, TP53, TRAF2, XPO1
Column: mmc1.docx-12-TCF3

Paper: PMC12148391
